Gene lists read by software from the paper's tables and supplementary files (Rummagene). Names were converted to human gene symbols, whatever the organism studied; row order is not kept.

Genes (5): CXCL1, IL6, CXCL2, CCL5, CCL2
Column: v1.xml-Table_II-Gene

Paper: PMC4180499
